Paper: PMC12821869
Source: Rummagene, which extracts columns of genes from supplementary tables. Genes are given as human symbols even where the study used another organism, and not in the table's order.

Column: 40001_2025_3675_MOESM4_ESM.xlsx-Sheet1-Table_S1_Differentially_expressed_genes_in_GSE56815
Genes (392): USP8 HSPB1 CCDC47 PMAIP1 PKN1 CD180 LGALS3BP NUPR1 INHBC ITPKB MKKS TCN2 TMEM50B SLC29A3 TSPYL1 ZNF185 ERBIN MMP8 SLC75A1 TNIP1 TPM4 VSIG4 CD83 GPN3 PSMB4 PSMD3 MPHOSPH10 PYGL NCKAP1L TPP2 CACNA2D3 FAM216A POM121 CRISP3 MCL1 VPS35 YTHDF2 CTNNB1 TNPO3 FZD2 ADAM17 AZI2 TMEM260 LONRF1 RNASE2 SCD5 CNIH4 EBLN2 CCT5 CHRNA2 XDH BICD2 MANBA PDE8A POLR2E RAB20 TTC27 JUND IMP4 IFRD1 PLEK UBE2E1 ABCB7 JUNB TP53 CTBP1 SELENOT TENT4A EIF2D TSNAX SET OSBPL8 UBE2J1 PPP1R15A LAIR1 ZDHHC11B RAB11FIP1 SETSIP MARCKS DMTF1 LRRC23 SNX5 ALDH3B1 BCL7B ADORA3 WWP1 HIPK1 BIRC7 SPINT1 ABHD14A-ACY1 DDB2 AGPAT2 HDAC4 R3HDM4 MYO9A PPM1D HLA-DPB1 ZEB2 INTS8 ZNF292 TMEM140 CD1C TRIM44 NBEAL2 F5 RPEL1 ABO NUP50 MPO MITF UBE2E3 ZFC3H1 P4HB DEF6 EFCC1 GNL1 RAB2A DYNLRB1 COPS3 ARG1 SLC41A3 VPS9D1 PPWD1 ALS2CL FAM89B KCNK10 OPHN1 ZFAND3 IER2 SEC61B B4GALT5 ZBTB16 NIT2 GSAP CKAP4 MLH3 CTSD NOP2 TBC1D2 EGR3 TPST2 RASA4B CEBPA PTPN6 MAP3K14 MED4 TCL1A RAB40C RIN2 NELFB NFKBIA CD24 SNRPE MAP3K3 APPL1 NIF3L1 AKT1 DSPP KLF7 PRPSAP2 WDR6 FCGR2C METTL4 HP HIRA TMEM126B PSMA7 IREB2 CCR1 ARMCX3 MAN2A1 DCLRE1C DNAJB14 CBR1 GZMB HCK ATF1 ADAMTS5 NBPF1 TBC1D10B ZNF274 IL17RA CPNE1 MGAT4B MSN RAB8B PTK2B MTIF2 QPCT ADISSP TOB1 UBA1 DNMBP CD99 HLA-DMB BSG CAMP PNRC1 FOLR1 TLE5 PLEC KCNJ2 POGLUT1 SLC2A3 MPHOSPH6 RHBDF2 SLC4A2 CYP2W1 ORM1 EIF3H GCA C8orf44-SGK3 NIBAN1 MATN4 H2BC21 SNRPG HAL SDR39U1 KLHDC2 CD320 NVL ZNF768 SAMSN1 NACC2 ZNF787 CEBPE HAMP ITGB3BP TMEM258 P2RY14 POLB FRAT2 FLT3 ORC3 NDUFA8 RP2 PGAP6 STK4 ITGAL SEC22B ABR BTAF1 SH3GLB2 INTS6 MED15 ANXA6 CLK4 AP2B1 KIZ MAP1S FASTKD1 ZFP36 ADAM11 APH1A KMO POLR2H PAF1 F7 LOC728392 GOLPH3 SLC6A13 TMED7 FLNA FOLR3 NUP85 NR4A2 GRK6 ADRB2 EGR2 GRINA HMOX1 GSTK1 UBQLN2 ZNHIT3 SPATA2L ZNF91 C1D TRIM28 PRDM14 TENT5A TBCA MAP3K1 IL1R2 AIM2 PPIH PGLYRP1 OSTF1 ASTE1 CTDSP1 SRP19 ANKRD27 CCNB1IP1 PLEKHO1 IMP3 DEFA4 ELANE PCYOX1L APOBR FABP5 GNG10 PTGES2 RTCB NUP107 PLCB3 DVL1 LETMD1 PARP8 IDO1 GPR183 POR MAP3K5 GLA ASXL2 RBM38 RNF38 TOB2 PPP1CB ACSL4 LTF MICU2 SAP130 LHPP UBE3C ANP32E CD1D IRF8 SLC25A11 ABCA7 ZNF211 SLC25A20 NDUFC1 S100A12 DPP8 LIPT1 PTGER2 ZNF264 KLF2 POP5 ITGAX ELMO2 RABGGTB ADSS2 FOXO3 ZNF652 ERGIC2 DDX21 BTG2 CEACAM8 UTP6 RAC1 SOAT1 KCNF1 DPEP2 CYRIA SERPINF1 MORN1 FCGR2A PTAFR PHF20 EGR1 SMAGP HK3 XPOT VPS39 ARL4C R3HDM2 RSRP1 ALAS1 LILRA5 ZNF654 PTX3 YIPF5 FLNC GSN GMEB1 LCN2 CAPZA1 UBE2G2 VENTX ADAM9 BCL10 THOC2 BBX CYTIP C1orf56 FOSB LUC7L3 PHACTR4 CDC42EP3 RUFY2 PPP3CA ACTN1

Column: 40001_2025_3675_MOESM5_ESM.xlsx-vennData_1-Table_S2_Intersections_of_DEGs_MDRGs_and_key_genes_in_WGCNA
Genes (243): SLC41A3 ZEB2 COPS3 CD1D POLB ANP32E PTK2B ZNF274 ZNF264 P2RY14 VSIG4 PNRC1 FOLR3 CDC42EP3 CBR1 MLH3 CNIH4 SCD5 CD320 C1orf56 TOB1 ASXL2 TMEM50B MANBA METTL4 MGAT4B OSBPL8 AZI2 ZFP36 NELFB MYO9A PRPSAP2 INTS6 KIZ HK3 BICD2 XPOT CYTIP RPEL1 CCNB1IP1 GRINA IL17RA ADAM11 POP5 EBLN2 TBCA SNRPE CCR1 JUNB PPP1R15A PLEK ANXA6 SEC22B TENT4A H2BC21 KLF2 SOAT1 SAMSN1 ABR HCK PSMB4 TMEM140 HIPK1 R3HDM4 MSN ADAM17 C8orf44-SGK3 SETSIP TNIP1 ERGIC2 UBA1 POLR2H NUP50 ZNF185 YTHDF2 HIRA NCKAP1L OPHN1 APH1A GNG10 POLR2E SLC4A2 BCL10 UBE3C BBX TMEM258 NOP2 ABHD14A-ACY1 PRDM14 SPINT1 NBPF1 CYRIA MED4 SNX5 IMP4 GPR183 WWP1 ARMCX3 ASTE1 ZNF652 LRRC23 PGAP6 APPL1 ANKRD27 TMEM260 TCN2 RNF38 MARCKS DPEP2 ZNF91 EGR3 EGR1 ADSS2 LOC728392 ERBIN RAB2A VENTX MAP3K1 FASTKD1 RASA4B CLK4 TSNAX CEBPA TOB2 ITGB3BP PPP1CB SMAGP TRIM28 UBE2E3 JUND CD1C GMEB1 UBE2E1 TPST2 TSPYL1 TCL1A LONRF1 ADAM9 MPHOSPH6 MPHOSPH10 FCGR2A PYGL MAP3K14 KMO OSTF1 S100A12 FLT3 NVL CTBP1 EIF3H PCYOX1L ZFAND3 GPN3 LILRA5 HAL CD83 FOSB TPP2 TLE5 CKAP4 CCT5 RHBDF2 PPIH MAP3K3 DCLRE1C CTDSP1 ITGAL ZNF211 SELENOT FAM216A CPNE1 FAM89B ATF1 LGALS3BP UBE2G2 RAB20 DEF6 ZBTB16 RAB8B CAPZA1 IER2 INHBC IL1R2 SET FCGR2C GCA CD99 BTG2 PTPN6 DNMBP TPM4 RUFY2 IMP3 WDR6 EIF2D DDB2 SH3GLB2 FRAT2 AIM2 PARP8 NACC2 DYNLRB1 QPCT R3HDM2 FABP5 SEC61B DNAJB14 SLC2A3 APOBR ZNF292 ARL4C ELMO2 PLEKHO1 ITGAX IDO1 ADAMTS5 LHPP MED15 IFRD1 PKN1 UBE2J1 SNRPG NIBAN1 NBEAL2 SLC6A13 RTCB PAF1 FZD2 EFCC1 C1D IRF8 PHACTR4 LAIR1 PPM1D BCL7B ITPKB ADORA3 GRK6 CD180 RIN2 RAB11FIP1 NIT2 PTGER2

Column: 40001_2025_3675_MOESM5_ESM.xlsx-vennData_1-Unnamed_1
Genes (539): FRYL STK11 ROCK2 SLTM GPR37L1 COL17A1 PRP4K PTCRA RNASE6 RHOF ENTPD4 HSPBP1 NOTCH4 CEACAM1 PTMS NGRN CDC37L1 CDK18 CRYBB2 N4BP2L2 POLR2B SH2B2 PAGR1 RFC3 PRM2 ADGRG3 AKAP12 TARBP2 KRT15 C4BPB TRAF3IP3 ATP8B2 GIMAP5 FAM47E-STBD1 GGNBP2 LRRC61 ANGPTL8 ZNHIT6 ALG11 CHIT1 ANKHD1-EIF4EBP3 CEP131 TCOF1 NPDC1 ADAM15 TRAPPC14 GDF5 PPP1CC MMP17 SAMD14 NBL1 ELAVL3 TBXA2R TAOK3 HCFC1R1 ANKMY2 UTP11 EVA1B SERPINB10 RBM25 RARRES2 GCLM TAOK2 LLGL2 GTF3C3 TCN1 CACNA1S SCT CHAF1B ITGB7 SLC35H1 UGP2 CUL9 TPSAB1 LIMS2 RAB40B TUT7 DUSP26 B3GAT3 SERPINA5 DENND4C MIIP SDK2 LMTK2 ABCG4 ADRA2C TRIM33 MAP4K2 WDR5B KLHL36 TRIAP1 SH2D4A UGCG YAF2 MGAM ATMIN DDX54 EPM2AIP1 ALPG ANKRD49 DLK2 TUBA8 CLC MAN1B1 YBX2 PGGHG TJP3 ARTN TONSL NUCB2 TUT1 XAGE1B ZBTB7B GBX2 FCER1A METTL3 PFKFB4 ESPN CEP192 VCPKMT PNISR RAPGEF2 PCDHB13 CSRNP2 MEF2A URGCP KIF3B PSMD1 CSNK1E UBXN4 PLPPR3 SPEN MRPL42 AZU1 RPS6KC1 TBC1D15 SF3B1 ST6GALNAC4 OR10H1 KRT16 MS4A3 NPEPL1 TUBGCP2 VPS41 TNK2 ACBD3 SLC22A7 CATSPERH NAA10 TASOR SPOP TMPRSS4 CD59 BARX2 DHX38 NPR1 SCNN1A MTDH CPTP CLCN2 OSBPL1A EXD3 FYCO1 GJA3 CC2D1A ADAMTS7 THAP4 ATP8B4 POU2F2 CLCN7 MDFI MAPK8IP1 KHDC4 TTC13 NARS1 CLDN9 KANK2 YTHDC2 S100PBP VAV3 ZNF223 PAFAH1B3 SEBOX FZR1 RBM17 NEUROG1 GGTLC1 APMAP CNOT2 HR SLURP1 POLI IL13 IST1 SLC6A11 COL9A2 TCF12 MAK16 ADGRD2 MUC3A MT3 EFNA3 KCNG2 PARD6A UBXN7 PRRC2C PMS1 MCM2 UBTD1 CERS1 SKI IQCC CEMP1 NKG7 KBTBD2 AOPEP TUBA4B VRTN REM1 FKBP6 SDS HLA-DRA SBNO2 PDLIM7 ZNF638 ZNF444 CIAO3 NGB PALM TTC4 STARD8 CPA3 TMCC2 RIPK2 DEFA1B SOAT2 DPEP3 MS4A2 RAB13 MAFK PLD2 RESF1 PTPRCAP GYPC ZMYM1 POC1B-GALNT4 H2AZ2 MUC5B MAP3K12 C1orf50 ESF1 TELO2 CST7 POLL USP4 PRB3 P2RX3 ZW10 IL36A NPIPB15 ZNF205 C2CD5 OGA CHFR DEK ICE2 TCERG1 UBR7 PNO1 PNKP MRTFA ZNF451 APC2 PPP2R5D TRPV6 NACAD LRFN4 EBI3 TSR3 MAPK8IP3 BAHD1 CPSF1 IGH CEND1 E4F1 GABRD TMF1 ODF2 PLCG1 CNTFR IKZF4 A4GALT FNDC3A SRSF7 TSSC4 APOLD1 BTK MYL5 CTSG EPRS1 P3H3 LMAN1L ZDHHC6 POLR3C ANAPC2 UPF2 CLK1 RYBP CDH22 PTPA TTC38 TTF1 PEAK1 DNAJC4 HSF4 GMPS MXD3 USP9X HHEX FBXO34 NCOA1 HCFC1 KPNA3 PIAS1 CHPF RRAD USP47 HTR5A CEACAM6 LPCAT3 MCAM CD55 SGF29 FLT3LG PCYT2 LAMC3 SEC14L2 PROP1 ARFGAP1 SLC46A3 DLGAP4 UPF3B TRIM52 FBRS MYH13 MUC5AC IDE PRKACB CNN1 QPRT PHTF2 HEATR1 ANGEL2 DNAJC1 SNCG WDTC1 TRMT13 ORM2 NAA16 CCR3 NUP58 ROM1 SHC3 TNNT3 NT5C KANK3 PELP1 RFX2 CHMP1A CNPY4 POMT2 DUX1 CHD9 SCAF11 THAP7 DOLPP1 ZSCAN2 AMMECR1 NUP93 ANXA3 ZFHX2 KATNA1 TRAPPC8 MRC2 OLFM4 GIT1 SRSF8 GATA2 SGTA TRIM25 SEMA6B CENPC MFGE8 PLCH2 S1PR2 CPM TARS1 SEC63 NFKBIB RASA3 MTHFD1 RANBP17 WASHC4 PAXBP1 USP14 TLK2 TEX28 ZBED5 ZNF281 FUT4 RPP30 ZBTB11 SYNGR1 RAMP1 USF2 APOA4 FBXO21 CCT4 FADS3 TNFSF8 ZNF747 CERS6 SNX6 RNASE3 TMPRSS5 RGCC NMUR1 DAAM1 ARHGEF6 RARA CERK LCN1 EFNB1 PHIP INTS1 TOP6BL TAF7 USPL1 ACSF2 HECA RAPGEF1 TMEM87A KRTAP5-8 CYP4F3 DET1 PTPN4 CDC5L FUT7 PRAMEF10 PDCD5 BTN2A1 SLC27A5 DHX15 ZNF646 CLDN5 CCKBR EXOC1 UVRAG HDC TAB1 DYRK1B SLPI SGCA SRSF11 NR0B2 RANBP3 CCN5 CAPRIN2 KRI1 CPNE7 AMN H6PD EVX1 CARHSP1 AMPH CD1E ELP1 EIF4G3 ZNF322 ADAMTS13 FCHO1 ALOX5AP CHST8 TP53TG5 RBPJ ZNF358 FAAP24 FGF17 RCOR3 TMEM80 LMX1B CTSO DCUN1D2 MAP3K8 ITCH PJA1 ADGRB1 MED13L HPR FFAR2 SH3YL1 SLC16A8 NOLC1 XAB2 VGF FBXO24 SLC29A2 FAM111A B4GALT7 ARGLU1 CD7 ZKSCAN1 BFAR CDC42SE1 CDC16 S100P FAM8A1 TAF15 CCNT2 IL18BP ZNF408 KCTD17 FCN2 SRP72 RAB14 TLX1 SPAG8 PRDM12 PNN NKTR RPP25 ARB2A NUDT18 RCN3 CLEC7A LARP7 CCL24 AEBP1 ZER1

Column: 40001_2025_3675_MOESM5_ESM.xlsx-vennData_1-Unnamed_2
Genes (2231): TCF4 DNAJC13 COX5A CPT1C MCU RALA EIF2B5 MSRB3 ADORA2A MAOB ACO2 COL1A1 RPE65 RHOT1 SMN1 KIF1A SLC10A2 HNF1B HSPA4 NDUFA2 COQ8A IL17A NNT EIF2B4 ELAVL1 GFM2 MSTN PLEKHN1 PARG PRDX3 ACAD8 GCK RNASEH2A MMP3 SPG7 XRCC4 GRIN1 RFC1 NEK1 OLR1 F3 SLC44A1 NPHS1 LETM1 PCCA HTRA1 EHHADH TIMM23B YAP1 ACOT9 SLFN14 LACTB ALS2 REN CP ME3 MRPL34 ERLIN1 DSP CHCHD10 TMC1 TOMM22 PGK1 TTC19 NCAPH2 SCO2 NDUFAF4 SCN9A CCL27 PCGF2 DLST SLC7A9 CYLD AFG1L LCA5 EPHB2 FARS2 WRN HDAC3 MRPS26 CHRNA3 NDUFA10 TYMS MT-ATP8 PIK3R2 PSMA6 NPPA CLN3 TMEM177 MTCH2 RNASEH2B RBP4 SUCLA2 OFD1 BBS7 PRKAA1 COX18 EXOSC3 CNGB3 CAMK2G DNMT3A TP53BP1 GBA1 HSP90AA1 ATG7 TMEM240 ABCC6 SIL1 SFXN4 LRRC59 ASS1 SLC25A46 AIP NR2E3 SH3TC2 GALT MT-ND6 TERF1 ATP5MG CAV1 TRNT1 COX7B2 SP1 SLC16A1 KRT18 TWF2 TRMT61B OTX2 BCKDHA RASGRP2 GSDMD INTS4 COQ10B HCCS USP25 PYURF HADHB DMAC1 NR3C1 PRDX6 GATC POT1 CTLA4 YARS2 CEL TPM1 MDH1 GH1 FLT1 MRPS34 JUP SAMHD1 MDH2 HNRNPK HOGA1 UBE2L3 PRRT2 CREBBP NF1 C1QC PHB2 ATAD3B KIF1C COA3 KCNU1 SBDS NFASC PRKD1 CORO1A PGAM5 GNB3 FMC1-LUC7L2 NEXN DHODH APRT HTRA2 PIF1 PRKCE DDB1 ACE2 LDHB IFI27 ASAH2 EPO DPP4 POU3F4 GRSF1 MTRF1 LIFR PMPCB PRTN3 BCKDHB VDAC1 SQSTM1 ACLY MCUR1 BEST1 MEF2C ARG2 DHRS2 CD79A HMGCL PEMT GPT ALKBH1 SLC22A5 ATP5F1D BBS12 ACTG2 GMPPA BID C9orf72 PFN1 BCL2L1 RPS20 FBXL4 GFAP TSC1 NKX2-5 CC2D2A ABCD1 CPOX TMEM186 BCAT2 RYR1 P2RY12 PCDH15 STING1 SOCS1 GPD2 CDKN2A NDUFS2 KLF4 FGF14 NDUFA12 PLP1 UCHL1 CACNA2D4 TAFAZZIN GPD1 TIMM9 ALG1 HARS1 MIEF2 SLC25A53 PUS1 GPR179 SRD5A1 TECPR2 HCN4 SPTLC2 NAGS CASP1 FAS CDHR1 SLC25A35 NDUFB11 CCN2 CYB5A COX20 PDP2 CFI APOC3 CISD1 MRPS10 MFN2 CYC1 MRPS22 IBA57 ADH1C UBB VCL SHBG PEX26 ERCC1 PPOX IFI6 GRN HLCS SLC25A5 ADRB3 TPK1 TRMU COA1 SDHAF2 SCD RARS2 ARHGAP11B MRPS27 CAPN1 SLC2A1 NMNAT2 S100A8 ALDH3A2 DEPDC5 SCP2 CACNA1C BSND KCNJ11 MT-CYB COQ8B GLE1 SDHAF3 EHMT1 ODC1 PRKACA NDUFB1 COX4I2 PLA2G6 CEP89 APEX1 GPX4 TMEM126A SLC19A3 LRRK2 GGT1 BCL2L2 CYP3A4 LRP2 PTEN UBAP1 MTFP1 EIF3G GATA1 NDN SIRT5 RNASET2 MRPL23 APOH TXN LYRM1 MVK CFLAR PSEN2 FNDC5 IKBKE SAA1 GJB2 TFAM PROM1 DDHD1 MERTK ROCK1 GP9 SLC25A4 IGHMBP2 ANXA5 SCN11A PGM1 UGT1A1 EPRS1 PDP1 ALG2 COQ6 NDUFS8 CYP27A1 SMC1A MAPK12 MTTP NGLY1 TOMM40L TUBB4A PRL PNPT1 DTNA MCHR2 PIK3CA ATL3 ABCB4 REEP1 KIAA0586 CST3 CLCNKB NMNAT1 SCN3A SPP1 GATAD1 AMBRA1 BRCA2 ICAM1 ALDH5A1 ALDH7A1 SDHC PTCD2 FTO PRKCZ ABCE1 VPS13D GCLC C4A NDUFB7 KCNA1 OXA1L PON3 SLC9A6 PDSS2 APOA1 CACNA1A FGF7 CLCN6 ABCA1 SELENOI FASTK ATRIP ESR2 COQ4 ACACA RCC1L RAB5IF HARS2 TOR1A PRKAB1 GBE1 PVALB AKT3 THPO FGB MTERF3 CYP2U1 IQGAP1 CDKN1A VCAM1 IRS1 C4B MBL2 LOXHD1 GLS2 HAVCR2 ACAA1 GRIN2A WNK1 KMT2D TSFM DLAT OGDH GPI DNAJC30 AGXT2 ITM2B ACTA1 POLR3B RAD21 ATF2 CHDH DDIT3 INSR SLC2A4 ARX MTRES1 VAPB SNCA ANK3 CAT KIF5B CD40 HPRT1 RAB33A BCAT1 DARS2 EIF2AK1 NRAS TIMP1 CYB5R3 CFP UCP1 IRF3 MSH6 EPHA3 F2 UQCRH KCNT1 SLC30A10 NRP1 TNFSF15 PEX10 RNASEL XBP1 FARSB VRK1 CD38 NEGR1 SQOR YRDC ATP5MC1 GUCY2D COQ9 RPL5 BAK1 CALM3 NT5M PCYT1A CASP7 PDK1 CHCHD4 IDH3B ATXN3 SKIC2 MRPS30 MECR ITPR3 SLC25A34 MRPS11 CTSB SOD2 MEGF9 HSPA8 HMGCS2 MFF SELENOO OPTN FOS PREPL GRM1 PHOX2B MDM2 SLC25A33 MTNAP1 MYOM1 SUGCT KITLG TRAF6 HPDL TP73 USH1C UCN TPI1 CD40LG MIX23 CYP17A1 TUBGCP6 UBC SLC8A3 ITGB2 NDUFAF5 FDX1 DDC CLN8 TOMM20 PCARE IDH1 ABCD3 PRKCSH ATPAF2 SNAP29 SOCS3 ITGA4 RDH12 SUCLG2 MIB1 PAX6 ABCG2 TUG1 ACO1 DNAJA3 NRG1 TTC8 SLC11A2 EDNRA SREBF2 PGR SYNJ2BP-COX16 CLYBL TIMM29 FGF2 WFS1 RELA PEX6 GRIK2 IL2 MBP SLC33A1 SMARCE1 IMMP2L WHRN KIFBP ABHD2 CIB2 NDUFAF2 ABCB11 HTT CISD2 GK2 ECI1 RGS9 AK2 RAB11A NOTCH3 MPV17L LGALS3 MYBPC1 MRPL49 RECQL4 GLI2 RELN ACTG1 FAM161A PRKCB LOXL3 COX8A STAT3 MOCS1 OAT MUL1 COQ3 CKMT1B CDKN3 ANKRD26 MTX2 DMGDH SELE VPS11 GCH1 FASTKD4 SLC25A52 SLC19A2 TRMT10B TMPO TFB1M AIFM1 RAD51C NPHP4 WASHC5 CTSS DCK SFXN2 PDGFRB MYO15A TMEM106B SLC37A4 ADAR TIMMDC1 GAD1 MYL2 NLRX1 F9 PDYN TRIT1 NDUFA11 NR1H4 VPS13C ATP5F1B CPT1A IARS2 MTERF1 UQCC1 LIG3 GRIN2B USP45 KARS1 BOLA1 PYGM NDUFS4 CUTC RAD50 COA6 PSAP TRAP1 ECI2 FOXP2 UQCRFS1 MRE11 ATP1A3 UNG LAMA4 PPCS KMT2B S100B TMOD4 ATP5PB TOMM70 CASQ1 TMEM65 CGA NQO1 ATP7A TYMP PNKD SLC1A3 DES MYH11 RPL31 LDHA MTFR2 PSMD2 MRPL2 PDHB ELAC2 QTRT1 GABPB1 STMP1 COX17 CLN5 CYP27B1 MRPS15 OTOF ARL2 RNASEH2C ACAD11 BCS1L HMGB1 NR1D1 IFNB1 AFG2A MAOA TNF VARS1 CHCHD3 MT-ND4 MAP1LC3A METTL8 PYCARD IL10 TNFSF11 CRX HTR1A IVD EDN1 MAVS BBS4 NDUFV3 CYP24A1 VEGFA BRAT1 UBE3A RMND1 NOS2 DMPK HSD17B8 ACAT2 FLAD1 CXCL12 CXCR4 ADA NDUFAB1 MRPL50 CHMP2B CAV3 SDHA STXBP1 FADD PPARG MMAB PEX1 HIBCH SLC25A21 PEX12 CLUH USP7 MRPS17 TGM2 SLC6A4 DGUOK PIK3C2A EIF4G1 FASLG FOXL2 RAB8A NR1H2 RCAN1 WT1 RAB5A OPN1MW MRPL3 GLRX2 CSF2RA CD36 NAGA JAK2 OGG1 SLC25A37 POLDIP2 NTRK2 CKM COA8 APLN WDR19 HMGCR PDGFB TXNRD1 PCK1 MTFMT UQCRC1 CLDN10 TUFM PDIA3 MRPL14 GPHN SLC52A2 IL7R DNAH5 STXBP2 LSM11 AR UNC80 KEAP1 PPARGC1A NUP62 PC RLBP1 FANCI MTRFR ACTA2 CD68 AVP TLR3 STAT1 ATPAF1 RHO QDPR SLC25A13 PLN LARS1 ZSWIM7 ATP6V1A ACAD9 MYLK SPTLC1 KL SLC25A6 GPX1 CYB5B IL2RG CYP11B1 SEPSECS VDAC2 BAG3 NDUFAF1 PANK2 FGF23 TOP3A COX7C IMPDH1 PCNA ERBB2 SLC25A19 FGFR3 GBF1 OCRL BMP4 HCRT CSF2 MMACHC MYOC SNAPC4 F10 ATG3 SLC17A5 AGMAT SMIM20 TLR9 SIRT2 ADM TNNC1 GOT2 AMPD1 RBBP8 FUS SELL SCN8A IL6 DDHD2 ATG4D PEX3 POMC MRPL18 MCCC2 SFXN5 KCNQ2 RAC2 LYZ MRPL46 OMA1 PIGQ SCN1A IMMP1L GANAB OPN1LW UCP3 PDGFRA YME1L1 MYO6 RRM1 AIMP1 HDAC2 MRPS21 SRPRA ROMO1 SH2B1 GDAP1 PRPH2 SCO1 CLCC1 DNMT1 AAAS ETV6 ITGA2B ALDH1A1 LDB3 BIK SLC52A3 ATP13A1 TRAK1 SOX10 BOLA2B AVIL TPO FMC1 TLR2 TIMM44 MTFR1 PRKCA COX7B NCF1 DLG4 MRPL38 ANG MYH7 PDHX PRDM16 GDAP1L1 NALCN SLC25A26 HSPA5 GLRX5 SP2 ATP5PF CFAP410 HESX1 ERBB4 ATXN10 ACAT1 RUNX1 FUNDC1 BAD FKTN HLA-DRB1 AFP HTR2A BNIP3 CDK4 DKC1 ETFDH CASP9 NUDT1 PPARA CYBA GLP1R PTGS2 AKR1B1 RPL35A HBB TBP DNM2 IGF1R OCLN FLI1 COQ2 CKMT2 MIF FGA NCOR1 MYOT RNF213 ERAL1 IDH2 SLC25A14 MT-ATP6 SLC12A3 SLC22A4 MTHFR NDUFB2 ACOX1 SPAST GPS2 SHMT1 MRPL13 COA7 RPL11 STIM1 HSP90B1 HNRNPA1 NDUFS6 ERCC6 SERPINE1 CD44 EDNRB TOP1MT CHM IFT172 MPV17L2 NR2F1 GNB2 ALDH2 PHB1 SNX14 ATP5MF SLC25A24 CLPX BCL2 METAP1D PMP22 WDR45 MSRB2 MTG2 HK1 HMBS IGF1 TNFRSF1B AKAP1 CDK5RAP1 MMUT COX6A2 ITGB3 PTRH2 ABCC8 SNRNP200 AQP8 CRB1 BOLA2 AASS PIGY SNAP25 CHD7 MTRR ATL1 ITGAM CETP CD34 LYST HFE ATP6AP1 UBE2D1 PDZD9 RAB7A KDR PKHD1 LAP3 CCNB1 PLAT DSG2 HGF SIRT1 TET2 YWHAE OTC CCDC40 EEF1A1 AFG3L2 CNP EDAR AHSG ANKLE2 MAP1LC3B CDH1 BAP1 SUPV3L1 PEX2 MRPL39 TNFRSF1A TSC2 ATP5PD PARS2 NBN BBC3 LBR TRMT5 KISS1 CHCHD1 HSD3B2 BSCL2 PNPLA6 ETFA CHAT PPID SLC6A3 ADSL GRPEL1 RNASEH1 IRF5 RPS6KB1 TIMM50 VDR IL2RA CSRP3 NLRP3 MAPT AUH ENO2 RPS19 TERT SAG PUS10 MYH6 SLC25A31 LCK MYO1H EFHD1 ORAI1 MRPS7 MTERF2 FKRP SSBP1 CPS1 NAMPT ABHD10 FEN1 PRKG1 MTIF3 ATP5MK FAF2 NEFH KCNH2 HSD17B4 ENDOG USH2A MCAT F12 TIMM13 PEX11B RBP3 ETHE1 SLC25A28 PDHA1 NADK2 COX5B FAHD1 MPV17 DLD HNF1A CYP7B1 TET3 NLN XIAP SCN4A KIT IDUA DNAH11 VIPAS39 CASK SPTBN2 NDUFB5 ACTN2 NDUFA13 ACACB CRB2 IFNA1 MRPL4 DOCK1 SEMA3A BAX MAPK3 PET100 GNE CDK5 RYR2 HNRNPH1 CNR1 SIM1 MMAA GLS MB TK1 ECHS1 SCARB2 ITPR1 EME2 LDLR ATP5F1E RAD51 ZAP70 LAS1L NIPSNAP1 GALC MAIP1 SLC19A1 PLA2G4A MTRF1L MRPS18B GCG PDE5A BACE1 NDUFV2 SDHAF4 IGF2R IL12A CLPP SLC25A42 NOS1 PRIMPOL CALCA UPB1 TST MRPS28 MTR ACSM6 DDX28 COL6A1 DELE1 GNB1 CYP2C19 CANX SLC25A27 PRDX5 SOD1 HADHA TIMM17A GRK2 SLC25A39 EIF2B3 CHKA PITRM1 TAMM41 CD274 TMEM70 COXFA4L2 NAXE APC CSF1R PNP GNRH1 MCOLN1 GBA2 TK2 TMEM43 COX7A1 MALSU1 AIPL1 NIPSNAP2 ULK1 PQBP1 MTCH1 NGF CALM2 SHMT2 LEPR GLDC GATB ENPP1 TERF2 SARS2 SERPINC1 SDHAF1 TNFSF10 SLC25A16 VAT1 GDF15 MIPEP GTPBP3 PNPLA8 RPGR IAPP SLC1A2 ABCA4 HSPE1 PON2 NPPB FGF10 CHGA MICOS13 INPP5E SARDH COA5 SETD2 SIGMAR1 RAB32 MAP1B LONP1 CD27 NRL NCAM1 GCDH NAGLU SERPINA1 HNF4A SPTAN1 MRPS25 RRM2B VIM GSTM1 MRPS12 MRPS35 SH3GLB1 HSPD1 GHRL MFSD8 PARK7 HSPA9 TTC21B CYP11A1 MICU3 DYNC1H1 CLN6 COX15 MYH9 MAGEL2 MAP2K1 BMP2 FLVCR1 CD4 COX14 COX7A2L CPT1B GRB2 PCSK9 GHR MYD88 ABHD12 MTARC2 OXT BRD1 PCK2 ANO10 HAX1 ARSA PIGA MIEF1 MAPK8 TMCO1 NDUFS1 ELN XRCC2 YARS1 UFM1 ACAA2 MPC1 MRPL24 NBAS GYG1 MMS19 CISD3 C11orf65 LYRM7 MRM1 EYA4 GEMIN5 NDUFC2 BBS2 ACADL CXCL10 MTHFD2 FLVCR2 HDAC9 AKAP10 PROK2 DKK1 UBE2D2 SMN2 CARS2 ADGRV1 CEP78 POLRMT IL1RAPL2 TREX1 SLC20A2 PDK4 MC3R NME4 TAT OXCT1 NT5C3A TXN2 TACR3 TOP2A CYCS POLG2 SLC34A1 HNRNPU MRPS23 TMEM67 STOML2 TRAF2 RALBP1 EGF INS NDUFB6 DNA2 PLS3 EIF2B2 FGF8 AMFR STUB1 PMM2 B3GNT5 SDHD GK COX4I1 MT-ND1 GPAM SUFU MAG ACADSB LIPT2 CA5A NOS3 TNNT2 ABCB10 DISC1 TNFRSF10B ATP5F1A HAGH PRKCG TRPV1 PAM16 PEX14 COMT CASP8 GCAT VIP SLC5A6 MRM2 DNAJC21 IFNG SLC25A41 PPRC1 COX8C IQCB1 CHCHD5 SLC25A38 COA4 EXD2 DVL2 BRCA1 CHCHD7 CERKL PLA2G2A LAMA2 AKR1D1 CPLX2 PPIL1 IFT74 ESRRA ECH1 HINT2 KRT19 AK4 GIGYF2 SMAD4 ISCA2 MKS1 NDUFB10 FBXO7 GLUL DTYMK CYP19A1 CLPB POLG WARS2 RAF1 KCNJ10 MRPS5 IGF2 ITGB1 ATXN1 COXFA4 PIK3R1 CRP SLC26A4 EPHX1 ATP5MC3 CNGA3 IFT140 PRKAA2 STAT2 TCIRG1 AARS2 PRPF31 ATP8B1 POC1B OTOG DDAH2 MATR3 SLC25A36 SGCB PDX1 OGDHL MSTO1 RDH11 DMD NEU1 PTPDC1 B2M PEX13 F11 NDUFAF8 ATF6 ALAS2 BNIP1 AURKA DECR1 HADH DRD3 TLR4 ALDH4A1 SACS GAREM2 COX19 HLA-B HLA-DQB1 NOTCH1 CAPN10 C1QBP BTD ARSG RNF220 MECP2 GFER CALB1 GSTP1 COQ5 PLG FOXRED1 CS CYP2E1 MRPL45 SLC25A17 NDUFB8 MYO7A SETX STAT5B ZMPSTE24 PRF1 ANKRD1 TTR SFXN3 SLCO1B1 MSS51 POU4F1 DMAC2 ALPL MRPS2 MYPN CCAR2 NDUFB4 IL1RN BBS1 ACSM2A SBF1 SYNE2 TIMM8B SERPINA7 MRPL21 DHFR2 CTSL TUBB EARS2 ACSL3 MT-ND4L NFS1 ALDH6A1 GRM6 SLC8A1 BDNF ADPRS NPC2 MUTYH CLU AHI1 MRPL22 BRAF DNAJC19 ESR1 VWF PABPN1 GAL SKP1 MOAP1 POLGARF FSHR HUWE1 NOTCH2 PTPN11 HDAC6 SLC39A14 MRPL33 COX7A2 CASQ2 RDH5 ETFB NOP56 NDUFA9 AADAT ADCK2 COX6B1 TULP1 NR4A1 VANGL1 MADD MRPS9 PUF60 GABRG2 YY1 ABCC2 COL4A2 STAR FTL MRPL47 MT-CO1 EIF2AK2 RPL36A-HNRNPH2 FMR1 PTPN22 UQCC3 TGM6 LARS2 FGFR1 LMNB2 UQCC2 ATP1A1 C19orf12 LPL FANCA APOL1 UTRN TIMM8A TALDO1 PRELID1 SLC25A15 NDUFS5 MRPL12 UQCR10 NDUFA6 CDK2 MPC2 PPM1B MYC SLC39A4 IKBKG HSD17B10 FECH TJP1 MT-ND2 ERCC6L2 ACADM SLC1A5 TGFB1 L2HGDH SLC12A2 RP1L1 MAPK1 ACAD10 PGF BMP1 SPATA7 PECAM1 IDH3A FGF21 NDUFA7 RTN4IP1 EP300 ABCC9 GJC2 CXCL8 MPZ FAH PRICKLE3 COL4A5 KCNMA1 AMACR CHEK2 TRMT10C SIRT4 USH1G GAA EWSR1 ATAD3C MECOM FGFR2 POLR1C HMOX2 NSUN3 PRORP VHL TH EPG5 GDNF CLRN1 RDH13 TTN C3 CFAP92 DUT PTPRC HDAC8 PRNP TRDN SLC25A1 NEFL RHOT2 ABCC1 PET117 CASP10 LRAT BCAP31 FA2H MLYCD ATP6V1B1 BBS9 SLC25A2 NBR1 SLC17A6 CNTNAP2 SPG21 SCN5A TARS2 PRDM13 LEP ATXN7 SPART MSH2 EIF2B1 NDUFA1 MT-ND3 SLC25A29 RTN2 ABCA3 NUDT19 CREB1 RBM20 RARS1 ADIPOR2 TREM2 DIABLO KLK3 MRPL28 IL1B IL6R APAF1 GLI3 SHH IRF4 STARD3 ARMCX5 NFE2L2 AGK MTX1 NAXD VPS13B NF2 NFKB1 NKX2-1 ABCB1 SURF1 PISD BNIP3L CRLS1 ITLN1 ACSF3 ZFYVE26 MICOS10 CSF3 CCK SPATA18 TBK1 IL18 ELP1 PRPF8 WAS GARS1 ICMT USP18 SDHB ANK2 DDOST LIAS UQCRC2 CCNF CEP85L VTN MGME1 BBS10 CNGB1 TPM3 MRPL19 IRS2 MMP2 TRAPPC11 SFTPB ANXA11 SCN10A TF SLC18A2 ASCC1 PAFAH1B1 BLK SMPD1 FDXR SST FTMT SLIRP ABL1 HSP90AB1 ATP5F1C ZNF335 NOX1 MARS1 OPRM1 BCHE THG1L GATD3 TEFM MMADHC NOL3 MICU1 SAMM50 OGT MTLN RPL10 HK2 NOA1 CABP4 OR8J1 SERAC1 ATN1 GAPDH NDUFV1 RPS27A IFIH1 MAP2K2 SLC30A9 DYSF BBS5 FASN PTPN1 ATP2A2 DAO LAMB1 LOX PDGFRL OSGEPL1 GMPPB HDAC1 SRP54 BIRC5 TKFC ACE BGLAP SCYL1 TIMM10 NR3C2 MT-CO2 TNFRSF11B USP30 HIBADH DCDC2 TFB2M BMP6 NDUFAF6 EPAS1 DICER1 FGG SLC39A8 CASP6 NOX4 SLC30A2 THBS1 C2orf69 TACO1 IL6ST ACTB SREBF1 CASP2 MRPL40 UCP2 CALM1 PEX16 PUS3 CFH DIAPH1 ATP5PO ERCC8 BLVRB RPGRIP1L NOTCH2NLC COASY ADA2 LRPPRC CHCHD6 GLB1 CCND1 NDUFS7 MME INF2 FDX2 HTR3A CDK6 PCCB PDE2A BABAM1 KRAS ATAD3A PEX5 CCL2 ALMS1 SMARCAL1 G6PD RET DNAJC5 ALDH1B1 CAMKMT MUC1 AMBP WNT4 GJB6 PTCD3 SUCLG1 GPT2 SLC25A12 PPM1K SELP TIMM22 EGFR GOT1 NGFR RMDN3 BOLA3 PMPCA MTHFD1L PPA2 SCARB1 NPY GUF1 MT-ND5 LIPA VARS2 TNNI3 PPARGC1B PSEN1 SLC5A2 MT-CO3 ALB NDUFA5 AARS1 GJA1 BCL2A1 VPS13A NDUFA3 POLE ACTC1 NDUFC2-KCTD14 ZC4H2 VCP TUBG1 CDKL5 PKD1 TSPO DOLK NUBPL ATCAY RANBP2 ARL3 COQ7 DRD4 MCEE TIMM21 CACNA1F PNPLA3 UBE4A CEP290 BAG6 TIMM23 CACNA1D HLA-DQA1 TSHR BCL2L11 MTOR AGTR2 TFEB KNG1 COX16 HIGD1A PKM TUBB3 GNAS MRPS16 PKP2 GLT8D1 BCKDK GATM SMARCB1 VMA12 DEGS1 AGT NARS1 ALDH9A1 DCTN1 FXN SULT4A1 HNRNPA2B1 ATP5IF1 ATP5MF-PTCD1 PRPS1 SLC3A1 PTPMT1 PRKCD GCSH HSPA1A ECE1 NPC1 VDAC3 FHL2 RETREG1 SUOX FH VPS33B GJB3 STARD7 CLCN5 ATP5MC2 APP SLC25A10 PPIF NFU1 DHFR ERCC2 SMO CHKB APOOL PPARD PLD6 IRAK1 POLR3A TXNRD2 GLUD2 NDUFB9 AIFM3 SYNE1 CTNS SLC25A51 SIRT3 ACHE GLRX DOCK8 MARS2 MET ATAD1 DBT APOB KCNJ5 EMD MTO1 IGFBP3 GADD45GIP1 DNAJC15 SNRPN WWOX NR1I2 CDH23 CYP1B1 KAT14 RB1 TGFB3 KCNV2 MTG1 COX6A1 SFTPC TG SLC9A1 AGXT FPGS LRBA BOK COQ10A LAMP2 CDK1 ADH1B MPST DHX30 TTPA SLC25A32 GFM1 JUN ACSS1 AGTR1 ACADVL SLC26A1 ALDH18A1 TTLL5 PTCD1 MTPAP TUBB6 MRPS31 KCND3 NR1H3 AK3 MRPS14 SAA2 PRKN IARS1 PARP1 CKB TOP1 EYS MARCHF5 COX10 TWNK SNCB MRPL48 RXRA KCNE1 NAPB RPS3 PDZD7 EIF2S1 FOXP3 MRPL37 LMNB1 ACSL1 MAPK14 CYP11B2 STOX1 NDUFAF7 ASL RHOA KCNQ1 IL7 TPP1 CYBB NDUFB3 MRPL11 MRPL15 TANGO2 CGAS PRKAG2 DAOA NPHP1 NDUFAF3 SCN2A SLC25A3 TMEM11 FIS1 ATG5 SIRT6 FKBP4 MRM3 PYCR1 PHYH KCNJ13 RPGRIP1 COX11 GSTT1 PRICKLE2 LGALS1 HSCB ISCU APTX ANGPT2 PON1 APOO AIFM2 MMP1 CFTR ARRB2 DRD2 PRPH TUBB4B ALG12 RIGI FBN1 KIF5A BCO2 DHDDS PDSS1 EIF2AK3 CALR XPNPEP3 TRAF3 ARL6 NIPA1 ABAT MC4R DNAH8 FLII ADIPOQ PRPF6 GP1BA NRF1 UQCRQ PDZD8 GLUD1 CFAP418 PDE6B IL1A CRH GSR SLC52A1 PYCR2 VMA22 ISCA1 PHGDH SHC1 NEB ACP5 SLC22A12 MILR1 ANGPT1 CHCHD2 SFXN1 PDK2 LYRM4 GUCA1A PPP2R2B ATF4 PRODH NTRK1 PDHA2 ADI1 PINK1 MOG TOMM7 ALKBH7 SLC2A2 PDK3 MSR1 ATP1A2 PTH NDUFS3 NARS2 CBS PAX4 DHTKD1 NME1 THBD COCH DPYS SRC PRELID3A CRYAB PCSK1 AP5Z1 TMLHE ATP7B

Column: 40001_2025_3675_MOESM5_ESM.xlsx-vennData_1-Unnamed_3
Genes (81): CD24 PGLYRP1 ZDHHC11B KLHDC2 PTAFR TBC1D10B ALS2CL SLC75A1 MATN4 KLF7 VPS9D1 MAP1S MAN2A1 TNPO3 RNASE2 TBC1D2 F7 KCNF1 ORM1 DPP8 PLCB3 CRISP3 SDR39U1 PTGES2 CYP2W1 ZNF768 POGLUT1 ADISSP CEACAM8 DDX21 YIPF5 NUP107 UTP6 INTS8 DEFA4 GSAP BTAF1 NIF3L1 TTC27 PDE8A ZNF787 GNL1 RSRP1 PHF20 SPATA2L DSPP SAP130 PTX3 TENT5A MMP8 LUC7L3 VPS39 AGPAT2 ORC3 FOLR1 ALDH3B1 POM121 CACNA2D3 DVL1 ABO ABCA7 HLA-DMB ZFC3H1 RABGGTB MORN1 RAB40C HDAC4 B4GALT5 THOC2 CAMP BIRC7 PPWD1 HAMP CHRNA2 ZNF654 DMTF1 NUPR1 KCNK10 NUP85 RBM38 TRIM44

Column: 40001_2025_3675_MOESM5_ESM.xlsx-vennData_1-Unnamed_4
Genes (55): FLNA HMOX1 MAP3K5 GSN POR USP8 MTIF2 AP2B1 TP53 BSG SRP19 HLA-DPB1 GOLPH3 GSTK1 UBQLN2 RP2 MITF ABCB7 XDH NFKBIA STK4 F5 ZNHIT3 CCDC47 SLC25A20 LETMD1 SLC29A3 NR4A2 GLA NDUFA8 MICU2 P4HB PLEC KCNJ2 PMAIP1 CTNNB1 AKT1 NDUFC1 SERPINF1 MCL1 FOXO3 CTSD EGR2 PPP3CA LIPT1 PSMD3 PSMA7 GZMB FLNC ACSL4 SLC25A11 ACTN1 RAC1 IREB2 ADRB2

Column: 40001_2025_3675_MOESM5_ESM.xlsx-vennData_1-Unnamed_5
Genes (94): CRAT RPIA ACADS PPT1 TIA1 ABCB6 GAMT CPT2 MSRA TOMM40 SYNJ1 DBR1 TCAP IL4 ATF5 TIMM10B TRPV4 PARL ATP13A2 GHSR BIN1 HIF1A HMGA1 ERLIN2 DNM1 CBR4 CHI3L1 COL18A1 EXT2 MYBPC3 UNC13A REEP2 DBH AGER EFL1 MFN1 DNAJB6 SYP S100A1 ATM IVNS1ABP DAP3 MEFV GHRH BECN1 ENG FIG4 TARDBP GSK3B CD46 QRSL1 MCCC1 PIK3CG E2F1 SLC25A22 ZDHHC24 OPA3 ECSIT GABPA MRPL44 ATXN2 TFRC APOE MYH14 DALRD3 ATRX FOXO1 LTBP4 MMP9 FASTKD5 CSF2RB REL GJB1 COG2 ALG13 CAPN3 LMNA UQCRB MAF FASTKD2 PDCD1 ADNP SARM1 CYP2D6 BIRC2 CASP3 RETN DNM1L SPG11 IMMT OPA1 CKMT1A HRAS PEX19

Column: 40001_2025_3675_MOESM5_ESM.xlsx-vennData_1-Unnamed_6; 40001_2025_3675_MOESM6_ESM.xlsx-Sheet1-Table_S3_Feature_importance_ranked_by_RF_and_SVM; 40001_2025_3675_MOESM6_ESM.xlsx-Sheet1-Unnamed_2
Genes (12): ARG1 HP ALAS1 HSPB1 ELANE LCN2 TMEM126B LTF MPO CEBPE MKKS VPS35
